Paper: PMC11851289
Gene lists read by software from the paper's tables and supplementary files (Rummagene). Names were converted to human gene symbols, whatever the organism studied; row order is not kept.

Column: main.nxml--Gene
Genes (16): ACO1, ALOX15, CD36, CPT1A, CPT2, FABP3, FABP4, FASN, GAPDH, LPL, NFE2L2, SCD, SLC27A1, SLC27A2, SLC27A3, TP53
